Gene lists read by software from the paper's tables and supplementary files (Rummagene). Names were converted to human gene symbols, whatever the organism studied; row order is not kept.

Genes (461): A3GALT2, ACO2, ACSS3, ACTR10, ACTR1B, ACVR2B, ADGRB3, ADH1B, ADH4, ADH7, ADORA2A, AFF4, AGBL2, ALDOA, ALPK1, AMHR2, ANKK1, ANKRD13B, ANKRD36, AP1G1, APOBR, ARHGAP1, ARHGAP15, ARHGAP27, ARID2, ARID4A, ARID5B, ARL17B, ARMH4, ARPC1A, ARPC1B, ASPHD1, ATP1A3, ATP2A1, ATP5MF, ATP5MF-PTCD1, ATRAID, ATXN1L, ATXN2L, AUTS2, BABAM2, BANK1, BAZ1B, BCAT2, BDNF, BEND4, BUD31, C1QTNF4, C2orf15, C3orf62, C4orf17, C4orf54, CAB39L, CACNA1A, CACNA1E, CAD, CADM2, CBX5, CCDC134, CCDC158, CCDC17, CCDC171, CCDC33, CD19, CD68, CDH18, CDH8, CDHR4, CDIPT, CDK12, CELF1, CENPE, CHADL, CHTF8, CIC, CIMIP7, CIT, CLCN2, CLN3, CLOCK, CNTNAP2, CNTNAP5, COA5, COBL, COG8, COPS2, CORO1A, CPNE4, CPS1, CPSF4, CRHR1, CSDC2, CSK, CTNNA3, CUL3, CUX1, CYP11A1, CYP1A2, CYP3A4, CYP3A43, CYP3A5, DCAF4L1, DCC, DEDD2, DESI1, DGKZ, DHODH, DNAH2, DNAH5, DNAJC5G, DOC2A, DRD2, DRG2, DTD1, ECE2, EFNB3, EHBP1, EIF2B4, EIF2B5, EIF4A1, EIF4G1, EIF5B, ELAVL2, ENTPD7, EP300, EPHA3, ERBB2, ERF, EVI2A, EVI2B, EXOG, FAM131A, FAM178B, FAM227B, FBXL20, FGF11, FGF21, FHIP1A, FIMP1, FMNL2, FNBP4, FNDC4, FOXP1, FRMD4A, FST, FTO, FUT1, FUT2, FXYD2, GALNT7, GBA2, GCKR, GDPD3, GPBP1L1, GPC5, GPN1, GRIK5, GRIN2A, GSK3A, GTF3C2, HGFAC, HMGA2, HNRNPA1, HP, HPR, IFT172, IGF2BP1, IHO1, IL27, INO80E, INPP4A, INPP4B, ISL1, ISL2, IST1, ITGAL, IZUMO1, KANSL1, KBTBD4, KCNC2, KCND2, KCTD13, KIRREL3, KIT, KLB, KLHL27, KLHL29, KLHL5, KRTCAP3, L3MBTL2, LAT, LBH, LIAS, LIPT1, LRPPRC, LRRC4, LRRC4C, LSAMP, LYG2, MAML3, MAMSTR, MANBA, MAP3K12, MAPK3, MAPK6, MAPT, MARVELD3, MAST2, MDGA1, MED1, MEI1, METTL25B, MFSD2B, MITD1, MLXIPL, MMRN1, MPDU1, MPV17, MRPL30, MRPL33, MRPS14, MSANTD1, MTCH2, MTTP, MVP, MYBPC3, MYO15A, MYT1L, NAA11, NASP, NCAM1, NCKAP5, NDUFS3, NEGR1, NF1, NFATC2IP, NFE2, NFE2L2, NFIA, NFKB1, NIP7, NKAIN1, NPC1, NPIPB8, NR5A1, NR6A1, NRBP1, NREP, NRXN3, NSF, NTM, NTN5, NUCB1, NUCKS1, NUP160, NUPR1, OLA1, OLFML2A, OMG, ORC5, OTX1, OTX2, PANK4, PBX1, PDAP1, PDE4B, PDF, PGAP3, PHC2, PHF1, PHF5A, PHLPP2, PIGL, PIK3R3, PKHD1, PLEKHA4, PLEKHH3, PLEKHM1, PLEKHM2, PLXNA4, PMFBP1, PMM1, PNMT, POLR3H, POU2F2, POU6F2, PPM1E, PPM1G, PPM1L, PPP1R1B, PPP4C, PRCC, PRDM11, PREB, PSMA3, PSMC3, PSMD2, PSTPIP1, PTCD1, PTGER3, PTPMT1, PTPRD, RAB11FIP4, RABEP2, RABGAP1L, RAD51C, RAI1, RANGAP1, RAPSN, RASA2, RASIP1, RBFOX1, RBKS, RBM27, REV1, RFC1, RGL1, RGS12, RGS6, RMC1, RPL9, RPS6KA5, RPTOR, RSPO2, RSRC1, RUNX1T1, SACK1E, SAMHD1, SBK1, SCAF11, SCAMP2, SECISBP2L, SEMA6D, SENP3, SEPTIN4, SEZ6L2, SGF29, SH2B1, SH2D2A, SIX2, SIX3, SLC22A8, SLC24A2, SLC25A28, SLC30A3, SLC30A9, SLC39A13, SLC39A8, SLC4A1AP, SLC4A8, SLC5A6, SLC75A1, SLC9B2, SLF2, SMG6, SMIM14, SNCA, SNTB2, SNU13, SNX17, SNX29, SOX15, SP1, SPATA31H1, SPHKAP, SPI1, SPNS1, SPPL2C, SREBF1, SRR, SSH2, ST3GAL2, ST8SIA3, STAT6, STH, STK24, STK33, STON1-GTF2A1L, SULT1A1, SULT1A2, SUPT7L, SYN3, SYNGAP1, SYT14, TAL1, TAOK2, TAS2R38, TAT, TBC1D10B, TBCK, TBL2, TBX6, TCF4, TEF, TENM2, TERF2, TET3, TEX14, TLCD3B, TMED6, TMEM131, TMEM161B, TMEM165, TMEM219, TMEM33, TMEM69, TMPRSS5, TNFSF12, TNFSF12-TNFSF13, TNFSF13, TOB2, TOM1L2, TP53, TRIM54, TRIM66, TRMT10A, TRPS1, TSGA10, TSPAN5, TTC12, TUFM, TXNDC9, TXNL4B, UGDH, ULK3, UNC50, UPB1, USP28, UTP4, VPS4A, VRK2, VSX1, WASF3, WDCP, WDPCP, WDR19, WNT3, WRAP53, XRCC6, XYLB, YPEL3, ZAP70, ZBED8L, ZBTB16, ZBTB37, ZC3H7B, ZFHX3, ZIC4, ZKSCAN5, ZNF311, ZNF394, ZNF512, ZNF513, ZNF574, ZNF655, ZNF689, ZNF785, ZNF789, ZNF821, ZRANB2, ZW10
Column: media-3.xlsx-ST20-Supplementary_Table_20_483_Bonferroni_significant_results_P_2_66_x_10-6_of_gene-based_association_analyses_MAGMA_for_alcohol_consumption_factor
Caption: confirmed uniformly high concordance between each sample for each phenotype, justifying a meta-analytic approach (**Table S1**)

Genes (461): A3GALT2, ACO2, ACSS3, ACTR10, ACTR1B, ACVR2B, ADGRB3, ADH1B, ADH4, ADH7, ADORA2A, AFF4, AGBL1, AGBL2, ALDOA, ALPK1, AMHR2, ANKK1, ANKRD13B, ANKRD36, AP1G1, APOBR, ARHGAP1, ARHGAP15, ARHGAP27, ARID2, ARID4A, ARID5B, ARL17B, ARMH4, ARPC1A, ARPC1B, ASPHD1, ATP1A3, ATP2A1, ATP5MF, ATP5MF-PTCD1, ATRAID, ATXN1L, ATXN2L, AUTS2, BABAM2, BANK1, BAZ1B, BCAT2, BDNF, BEND4, BUD31, C1QTNF4, C2orf15, C3orf62, C4orf17, CAB39L, CACNA1A, CACNA1E, CAD, CADM2, CBX5, CCDC134, CCDC158, CCDC17, CCDC171, CCDC33, CD19, CD68, CDH18, CDH8, CDHR4, CDIPT, CDK12, CELF1, CENPE, CHADL, CHTF8, CIC, CIMIP7, CIT, CLCN2, CLN3, CLOCK, CNTNAP2, CNTNAP5, COA5, COBL, COG8, COPS2, CORO1A, CPNE4, CPS1, CPSF4, CRHR1, CSDC2, CSK, CTNNA3, CUL3, CUX1, CYP11A1, CYP1A2, CYP3A4, CYP3A43, CYP3A5, DCAF4L1, DCC, DEDD2, DESI1, DGKZ, DHODH, DNAH2, DNAH5, DNAJC5G, DOC2A, DRD2, DRG2, DTD1, ECE2, EFNB3, EHBP1, EIF2B4, EIF2B5, EIF4A1, EIF4G1, EIF5B, ELAVL2, ENTPD7, EP300, EPHA3, ERBB2, ERF, EVI2A, EVI2B, EXOG, FAM131A, FAM178B, FAM227B, FBXL20, FGF11, FGF21, FHIP1A, FIMP1, FMNL2, FNBP4, FNDC4, FOXP1, FRMD4A, FST, FTO, FUT1, FUT2, FXYD2, GALNT7, GBA2, GCKR, GDPD3, GPBP1L1, GPC5, GPN1, GRIK5, GRIN2A, GSK3A, GTF3C2, HGFAC, HMGA2, HNRNPA1, HP, HPR, IFT172, IGF2BP1, IHO1, IL27, INO80E, INPP4A, INPP4B, ISL1, ISL2, IST1, ITGAL, IZUMO1, KANSL1, KBTBD4, KCNC2, KCND2, KCTD13, KIRREL3, KIT, KLB, KLHL27, KLHL29, KLHL5, KRTCAP3, L3MBTL2, LAT, LBH, LIAS, LIPT1, LRPPRC, LRRC4, LRRC4C, LSAMP, LYG2, MAML3, MAMSTR, MANBA, MAP3K12, MAPK3, MAPK6, MAPT, MARVELD3, MAST2, MDGA1, MED1, MEI1, METTL25B, MFSD2B, MITD1, MLXIPL, MMRN1, MPDU1, MPV17, MRPL30, MRPL33, MRPS14, MSANTD1, MTCH2, MTTP, MVP, MYBPC3, MYO15A, MYT1L, NAA11, NASP, NCAM1, NCKAP5, NDUFS3, NEGR1, NF1, NFATC2IP, NFE2, NFE2L2, NFIA, NFKB1, NIP7, NKAIN1, NPC1, NPIPB8, NR5A1, NR6A1, NRBP1, NREP, NRXN3, NSF, NTM, NTN5, NUCB1, NUCKS1, NUP160, NUPR1, OLA1, OLFML2A, OMG, ORC5, OTX1, OTX2, PAGR1, PANK4, PBX1, PDAP1, PDE4B, PDF, PGAP3, PHC2, PHF1, PHF5A, PHLPP2, PIGL, PIK3R3, PKHD1, PLEKHA4, PLEKHH3, PLEKHM1, PLEKHM2, PLXNA4, PMFBP1, PMM1, PNMT, POLR3H, POU2F2, POU6F2, PPM1E, PPM1G, PPM1L, PPP1R1B, PPP4C, PRCC, PRDM11, PREB, PSMA3, PSMC3, PSMD2, PSTPIP1, PTCD1, PTGER3, PTPMT1, PTPRD, RAB11FIP4, RABEP2, RABGAP1L, RAD51C, RAI1, RANGAP1, RAPSN, RASA2, RASIP1, RBFOX1, RBKS, RBM27, REV1, RFC1, RGL1, RGS12, RGS6, RMC1, RPL9, RPS6KA5, RPTOR, RSPO2, RSRC1, RUNX1T1, SACK1E, SAMHD1, SBK1, SCAF11, SCAMP2, SECISBP2L, SEMA6D, SENP3, SEZ6L2, SGF29, SH2B1, SH2D2A, SIX2, SIX3, SLC22A8, SLC24A2, SLC25A28, SLC30A3, SLC30A9, SLC39A13, SLC39A8, SLC4A1AP, SLC4A8, SLC5A6, SLC75A1, SLC9B2, SLF2, SMG6, SMIM14, SNCA, SNTB2, SNU13, SNX17, SNX29, SOX15, SP1, SPATA31H1, SPHKAP, SPI1, SPNS1, SPPL2C, SREBF1, SRR, SSH2, ST3GAL2, ST8SIA3, STAT6, STH, STK24, STK33, STON1-GTF2A1L, SULT1A1, SULT1A2, SUPT7L, SYN3, SYNGAP1, SYT14, TAL1, TAOK2, TAS2R38, TAT, TBC1D10B, TBCK, TBL2, TBX6, TCF4, TEF, TENM2, TERF2, TET3, TEX14, TLCD3B, TMED6, TMEM131, TMEM161B, TMEM165, TMEM219, TMEM33, TMEM69, TMPRSS5, TNFSF12, TNFSF12-TNFSF13, TNFSF13, TOB2, TOM1L2, TP53, TRIM54, TRIM66, TRMT10A, TRPS1, TSGA10, TSPAN5, TTC12, TUFM, TXNDC9, TXNL4B, UGDH, ULK3, UNC50, UPB1, USP28, UTP4, VPS4A, VRK2, VSX1, WASF3, WDCP, WDPCP, WDR19, WNT3, WRAP53, XRCC6, XYLB, YPEL3, ZAP70, ZBED8L, ZBTB16, ZBTB37, ZC3H7B, ZFHX3, ZIC4, ZKSCAN5, ZNF311, ZNF394, ZNF512, ZNF513, ZNF574, ZNF655, ZNF689, ZNF785, ZNF789, ZNF821, ZRANB2, ZW10
Column: media-3.xlsx-ST20-Unnamed_9
Caption: confirmed uniformly high concordance between each sample for each phenotype, justifying a meta-analytic approach (**Table S1**)

Genes (526): ABCB9, ABHD1, ACO2, ACSM1, ACSM2B, ACSM5, ACSS1, ACSS3, ACTR10, ACTR1B, ACTR3B, ACVR2B, ADARB2, ADH1B, ADH4, ADH5, ADH7, ADORA2A, ADSL, AFF3, AGBL2, AGBL5, AIF1L, ALDOA, ALG12, AMBRA1, AMHR2, AMPH, ANKRD13B, ANKRD36, ANKRD39, ANTKMT, APOBR, ARF5, ARGLU1, ARHGAP27, ARID4A, ARID5B, ARL17A, ARMH4, ARPC1A, ARPC1B, ASPG, ASPHD1, ASTL, ATG13, ATP1A3, ATP2A1, ATP5MF, ATP5MF-PTCD1, ATP8B4, ATPAF2, ATRAID, ATXN1L, ATXN2L, AUTS2, BABAM2, BAIAP2L1, BCL7B, BCO2, BDNF, BEND4, BTBD3, BUD31, C1QTNF4, C2orf15, C2orf78, C3orf62, C4orf17, C4orf54, CA11, CACNA1E, CAD, CADM2, CALCOCO1, CAMKMT, CBX5, CCDC121, CCDC134, CCDC17, CCDC33, CD68, CDH11, CDHR4, CDIPT, CDK12, CDK8, CELF1, CENPM, CENPV, CERS1, CGB2, CGB5, CHADL, CHRNA2, CIC, CIMIP7, CISD2, CLCNKA, CLDN25, CLIP2, CLN3, CLOCK, CNGA3, COA5, COBL, COG8, COPZ1, CORO1A, COX5B, CPSF4, CRHR1, CSDC2, CSK, CSKMT, CST1, CUL3, CYB5B, CYB5D1, CYP3A4, CYP3A43, DAPP1, DBF4B, DCAF4L1, DCAKD, DESI1, DGKZ, DGLUCY, DGUOK, DHDH, DHODH, DMRTA2, DNAH2, DNAJC16, DNAJC30, DNAJC5G, DOC2A, DRD2, DUSP11, EDC3, EFNB3, EHMT2, EID1, EIF2B4, EIF3CL, EIF4E, EIF5B, EMILIN1, ERBB2, ERF, EVI2A, EVI2B, FAHD2B, FAM114A1, FAM178B, FAM180B, FAM228B, FBXL20, FBXW10, FBXW7, FGF11, FGF21, FHIP1A, FIMP1, FKBP1B, FMNL1, FMNL2, FNBP4, FNDC4, FOXP1, FRMD4A, FUT1, FUT2, GALNTL6, GATB, GBA2, GCA, GCKR, GDF1, GDPD3, GGT1, GIT1, GLS2, GOT1, GPN1, GPR139, GPRIN3, GRIK5, GRIN2A, GRK4, GSK3A, GSTCD, GTF3C2, HDAC7, HDGF, HEXIM2, HIC1, HMGA2, HNRNPA1, HNRNPA3, HP, HPDL, HTR3A, HTT, HYDIN, IFIH1, IFT172, IGF2BP1, IL27, IMPDH2, INPP4A, INPP4B, ISL1, IST1, ITGAL, ITGB7, IZUMO1, KANSL1, KANSL3, KATNIP, KCND2, KCTD13, KCTD16, KDM6B, KHK, KIF22, KIF2C, KIF3A, KLB, KLHDC8B, KLHL27, KLHL5, KRTCAP3, L3MBTL2, LAMTOR3, LANCL1, LARGE2, LAT, LEPR, LIAS, LIPT1, LLGL1, LMO1, LMX1A, LOXL1, LPAR5, LRP4, LRRC37A, LRRC37A2, LRRC37B, LRRC71, LURAP1, LYG2, MADD, MAML3, MAMSTR, MANBA, MAPK3, MAPRE3, MAPT, MARVELD3, MAST2, MAZ, MEAK7, MED1, MEF2C, MGAT4A, MICALL2, MITD1, MLXIPL, MMRN1, MPDU1, MPV17, MRPL30, MRPL33, MSANTD1, MTCH2, MTMR4, MTTP, MVP, MYBPC3, MYO15A, MYT1L, N4BP2, NACA, NASP, NCAPH, NDUFB8, NDUFS3, NEGR1, NEUROG2, NF1, NFAM1, NFAT5, NFATC2IP, NFKB1, NICN1, NIP7, NLRP1, NMT1, NOB1, NPC1, NPIPB11, NPIPB6, NPIPB7, NPIPB8, NR2E1, NRBP1, NSF, NT5M, NTN5, NUCB1, NUCKS1, NUPR1, OLFML2A, OLIG1, OMG, OR4A47, OTOF, PACSIN3, PAFAH2, PBX1, PDAP1, PDE4B, PDPR, PDS5A, PEAK1, PHC2, PHF5A, PHLPP2, PIK3R3, PIP4P2, PLCD1, PLCH2, PLEKHM1, PLEKHM2, PMFBP1, PML, PMM1, PNMT, POLR2A, POLR3H, POU2F2, PPM1E, PPM1G, PPP1R1B, PREB, PRELID2, PREPL, PRKAB1, PROCR, PRR11, PRR13, PSMC3, PSTPIP1, PTCD1, PTGES3, PTPMT1, PTPRQ, PXYLP1, QARS1, QTMAN, RAB11FIP4, RAB5IF, RABEP2, RABGAP1L, RAD51C, RAI1, RALGPS1, RANGAP1, RAPSN, RASIP1, RBBP6, RBKS, RBM27, RBX1, RFC1, RGL2, RIC3, RPL19, RPL23, RPL9, RPS18, RPS6KA5, RPTOR, RSPO2, SACK1E, SC5D, SCAMP2, SCAMP5, SCAPER, SCN11A, SCN5A, SECISBP2L, SEL1L3, SETD3, SEZ6L2, SGF29, SH2B1, SHBG, SIX3, SLC24A3, SLC25A28, SLC26A5, SLC30A3, SLC30A9, SLC35F6, SLC39A13, SLC3A1, SLC4A8, SLC5A6, SLC9B1, SLC9B2, SLF2, SMG6, SMYD4, SND1, SNTB2, SNU13, SNX17, SP7, SPATA31H1, SPEN, SPHKAP, SPI1, SPNS1, SPPL2C, SREBF1, SREBF2, SRR, ST3GAL2, STAG3, STAMBP, STARD3, STAT6, STH, SULT1A1, SULT1A2, SYT14, TAL1, TAOK2, TAS2R38, TBC1D26, TBL2, TBX6, TCF23, TCF4, TEF, TERF2, TET3, TFAP2B, TFDP2, TGIF2, TIGD5, TLCD3B, TMED6, TMEM143, TMEM161B, TMEM165, TMEM214, TMEM219, TMEM33, TMEM69, TMPRSS5, TNFSF12-TNFSF13, TNFSF13, TOB2, TOM1L2, TP53, TRIM37, TRIM4, TRIM54, TRIM66, TRIM74, TRIQK, TRMT10A, TRRAP, TSGA10, TSPAN1, TSPAN5, TTC12, TUFM, TULP2, TXNDC9, UBE2D3, UBE2K, UBXN2A, UCN, UGDH, ULK3, UPB1, USP28, UTP25, UTP4, VILL, VPS13A, VPS4A, VSX1, VWA3B, WDPCP, WDR19, WDR7, WRAP53, XPNPEP3, XYLB, YPEL3, ZBTB16, ZBTB37, ZBTB9, ZC3H7B, ZFHX3, ZIC1, ZKSCAN5, ZNF311, ZNF512, ZNF513, ZNF655, ZNF688, ZNF696, ZNF771, ZNF789, ZNF821, ZRANB2, ZSCAN21, ZSCAN25, ZW10
Column: media-3.xlsx-ST21-Supplementary_Table_21_548_Bonferroni_significant_results_P_2_67_x_10-6_of_gene_based_association_analyses_H-MAGMA_dlPFC_cortical_neurons_for_alcohol_consumption_factor
Caption: confirmed uniformly high concordance between each sample for each phenotype, justifying a meta-analytic approach (**Table S1**)

Genes (524): ABCB9, ABHD1, ACO2, ACSM1, ACSM2B, ACSM5, ACSS1, ACSS3, ACTR10, ACTR1B, ACTR3B, ACVR2B, ADARB2, ADH1B, ADH4, ADH5, ADH7, ADORA2A, ADSL, AFF3, AGBL2, AGBL5, AIF1L, ALDOA, ALG12, AMBRA1, AMHR2, AMPH, ANKRD13B, ANKRD36, ANKRD39, ANTKMT, APOBR, ARF5, ARGLU1, ARHGAP27, ARID4A, ARID5B, ARL17A, ARMH4, ARPC1A, ARPC1B, ASPG, ASPHD1, ASTL, ATG13, ATP1A3, ATP2A1, ATP5MF, ATP5MF-PTCD1, ATP8B4, ATPAF2, ATRAID, ATXN1L, ATXN2L, AUTS2, BABAM2, BAIAP2L1, BCL7B, BCO2, BDNF, BEND4, BTBD3, BUD31, C1QTNF4, C2orf15, C2orf78, C3orf62, C4orf17, CA11, CACNA1E, CAD, CADM2, CALCOCO1, CAMKMT, CBX5, CCDC121, CCDC134, CCDC17, CCDC33, CD68, CDH11, CDHR4, CDIPT, CDK12, CDK8, CELF1, CENPM, CENPV, CERS1, CGB2, CGB5, CHADL, CHRNA2, CIC, CIMIP7, CISD2, CLCNKA, CLDN25, CLIP2, CLN3, CLOCK, CNGA3, COA5, COBL, COG8, COPZ1, CORO1A, COX5B, CPSF4, CRHR1, CSDC2, CSK, CSKMT, CST1, CUL3, CYB5B, CYB5D1, CYP3A4, CYP3A43, DAPP1, DBF4B, DCAF4L1, DCAKD, DESI1, DGKZ, DGLUCY, DGUOK, DHDH, DHODH, DMRTA2, DNAH2, DNAJC16, DNAJC30, DNAJC5G, DOC2A, DRD2, DUSP11, EDC3, EFNB3, EHMT2, EID1, EIF2B4, EIF3CL, EIF4E, EIF5B, EMILIN1, ERBB2, ERF, EVI2A, EVI2B, FAHD2B, FAM114A1, FAM178B, FAM180B, FAM228B, FBXL20, FBXW10, FBXW7, FGF11, FGF21, FHIP1A, FIMP1, FKBP1B, FMNL1, FMNL2, FNBP4, FNDC4, FOXP1, FRMD4A, FUT1, FUT2, GALNTL6, GATB, GBA2, GCA, GCKR, GDF1, GDPD3, GGT1, GIT1, GLS2, GOT1, GPN1, GPR139, GPRIN3, GRIK5, GRIN2A, GRK4, GSK3A, GSTCD, GTF3C2, HDAC7, HDGF, HEXIM2, HIC1, HMGA2, HNRNPA1, HNRNPA3, HP, HPDL, HTR3A, HTT, HYDIN, IFIH1, IFT172, IGF2BP1, IL27, IMPDH2, INPP4A, INPP4B, ISL1, IST1, ITGAL, ITGB7, IZUMO1, KANSL1, KANSL3, KATNIP, KCND2, KCTD13, KCTD16, KDM6B, KHK, KIF22, KIF2C, KIF3A, KLB, KLHDC8B, KLHL27, KLHL5, KRTCAP3, L3MBTL2, LAMTOR3, LANCL1, LARGE2, LAT, LEPR, LIAS, LIPT1, LLGL1, LMO1, LMX1A, LOXL1, LPAR5, LRP4, LRRC37A, LRRC37A2, LRRC37B, LRRC71, LURAP1, LYG2, MADD, MAML3, MAMSTR, MANBA, MAPK3, MAPRE3, MAPT, MARVELD3, MAST2, MAZ, MEAK7, MED1, MEF2C, MGAT4A, MICALL2, MITD1, MLXIPL, MMRN1, MPDU1, MPV17, MRPL30, MRPL33, MSANTD1, MTCH2, MTMR4, MTTP, MVP, MYBPC3, MYO15A, MYT1L, N4BP2, NACA, NASP, NCAPH, NDUFB8, NDUFS3, NEGR1, NEUROG2, NF1, NFAM1, NFAT5, NFATC2IP, NFKB1, NICN1, NIP7, NLRP1, NMT1, NOB1, NPC1, NPIPB11, NPIPB6, NPIPB7, NPIPB8, NR2E1, NRBP1, NSF, NT5M, NTN5, NUCB1, NUCKS1, NUPR1, OLFML2A, OLIG1, OMG, OR4A47, OTOF, PACSIN3, PAFAH2, PBX1, PDAP1, PDE4B, PDPR, PDS5A, PEAK1, PHC2, PHF5A, PHLPP2, PIK3R3, PIP4P2, PLCD1, PLCH2, PLEKHM1, PLEKHM2, PMFBP1, PML, PMM1, PNMT, POLR2A, POLR3H, POU2F2, PPM1E, PPM1G, PPP1R1B, PREB, PRELID2, PREPL, PRKAB1, PROCR, PRR11, PRR13, PSMC3, PSTPIP1, PTCD1, PTGES3, PTPMT1, PTPRQ, PXYLP1, QTMAN, RAB11FIP4, RAB5IF, RABEP2, RABGAP1L, RAD51C, RAI1, RALGPS1, RANGAP1, RAPSN, RASIP1, RBBP6, RBKS, RBM27, RBX1, RFC1, RGL2, RIC3, RPL19, RPL23, RPL9, RPS18, RPS6KA5, RPTOR, RSPO2, SACK1E, SC5D, SCAMP2, SCAMP5, SCAPER, SCN11A, SCN5A, SECISBP2L, SEL1L3, SETD3, SEZ6L2, SGF29, SH2B1, SHBG, SIX3, SLC24A3, SLC25A28, SLC26A5, SLC30A3, SLC30A9, SLC35F6, SLC39A13, SLC3A1, SLC4A8, SLC5A6, SLC9B1, SLC9B2, SLF2, SMG6, SMYD4, SND1, SNTB2, SNU13, SNX17, SP7, SPATA31H1, SPEN, SPHKAP, SPI1, SPNS1, SPPL2C, SREBF1, SREBF2, SRR, ST3GAL2, STAG3, STAMBP, STARD3, STAT6, STH, SULT1A1, SULT1A2, SYT14, TAL1, TAOK2, TAS2R38, TBC1D26, TBL2, TBX6, TCF23, TCF4, TEF, TERF2, TET3, TFAP2B, TFDP2, TGIF2, TIGD5, TLCD3B, TMED6, TMEM143, TMEM161B, TMEM165, TMEM214, TMEM219, TMEM33, TMEM69, TMPRSS5, TNFSF12-TNFSF13, TNFSF13, TOB2, TOM1L2, TP53, TRIM37, TRIM4, TRIM54, TRIM66, TRIM74, TRIQK, TRMT10A, TRRAP, TSGA10, TSPAN1, TSPAN5, TTC12, TUFM, TULP2, TXNDC9, UBE2D3, UBE2K, UBXN2A, UCN, UGDH, ULK3, UPB1, USP28, UTP25, UTP4, VILL, VPS13A, VPS4A, VSX1, VWA3B, WDPCP, WDR19, WDR7, WRAP53, XPNPEP3, XYLB, YPEL3, ZBTB16, ZBTB37, ZBTB9, ZC3H7B, ZFHX3, ZIC1, ZKSCAN5, ZNF311, ZNF512, ZNF513, ZNF655, ZNF688, ZNF696, ZNF771, ZNF789, ZNF821, ZRANB2, ZSCAN21, ZSCAN25, ZW10
Column: media-3.xlsx-ST21-Unnamed_9
Caption: confirmed uniformly high concordance between each sample for each phenotype, justifying a meta-analytic approach (**Table S1**)

Genes (695): ABCG8, ABHD1, ACADL, ACBD4, ACO2, ACP2, ACSS1, ACSS3, ACTG2, ACTR10, ACTR1B, ACTR3B, ACVR2A, ACYP2, ADAP2, ADGRB3, ADGRD2, ADGRL3, ADH1A, ADH1B, ADH4, ADH5, ADH6, ADH7, AGBL2, AGBL5, AGMAT, AK2, AK4, ALDOA, ALPK1, AMBRA1, AMPH, ANKK1, ANKRD13C, ANKRD23, ANKRD36, ANKRD45, AP1AR, AP1G1, APBB2, APOBR, ARHGAP1, ARHGAP15, ARHGAP27, ARID4A, ARID5A, ARL14, ARMH1, ARMH4, ARMS2, ARPC1A, ARPC1B, ASPHD1, ATAD2B, ATAD5, ATP2A1, ATP5MC2, ATP5MF, ATP5MF-PTCD1, ATRAID, ATXN2L, AUTS2, BABAM2, BANK1, BCL7B, BDNF, BEND4, BMPR1B, BUB3, BUD31, C1QL1, C1QTNF4, C1orf185, C2orf15, C2orf78, C4orf17, C4orf33, C8A, CAAP1, CACNA1C, CACNA1E, CACNA1I, CAD, CADM1, CADM2, CALB2, CALCOCO1, CAMKMT, CBX1, CCDC121, CCDC134, CCDC149, CCDC17, CCDC171, CCDC33, CCDC34, CCNH, CCT3, CD19, CD68, CD9, CDH1, CDH11, CDH8, CDIPT, CDK12, CELF1, CENPE, CENPL, CENPM, CEP135, CERS1, CGREF1, CHADL, CKAP5, CLK3, CLN3, CLOCK, CLU, CMTR2, CNFN, CNGA3, CNNM4, CNTNAP2, COA5, COBL, COG8, CORO1A, COX5B, CPA4, CPNE4, CPPED1, CPSF4, CRACDL, CREB3L1, CRHR1, CSDC2, CSK, CSKMT, CSTPP1, CTBP2, CTH, CUL3, CUX1, CYB5D1, CYP3A4, CYP3A43, CYP3A5, DACT1, DBP, DCAF4L1, DCAKD, DCC, DCN, DCPS, DDB2, DDI2, DEDD2, DENND1A, DESI1, DGKZ, DGUOK, DHODH, DLEC1, DMBT1, DNAJC5G, DNAJC6, DOC2A, DPP4, DPYSL5, DRD2, DTD1, DTHD1, DUSP11, DYNAP, DYNC2LI1, ECE2, EFCAB14, EFCAB5, EFNB3, EHBP1, EID1, EIF2B3, EIF2B4, EIF4A1, EIF4E, EIF5A, ELAVL4, ELSPBP1, EMB, EP300, EPHA3, EPX, EPYC, ETFA, EVI2A, EVI2B, FAHD2B, FAM114A1, FAM131A, FAM178B, FAM47E-STBD1, FANCL, FAP, FBN1, FBXL16, FBXL20, FBXL4, FGF11, FGF21, FHIP1A, FIGN, FIMP1, FKTN, FMNL1, FNBP4, FNDC4, FOXO3, FOXP1, FRMD4A, FUT1, FUT2, FXR2, FZD9, GABRA2, GABRG1, GATB, GBE1, GCA, GCKR, GDF15, GDPD3, GGT5, GIT1, GOT1, GPBP1L1, GPC5, GPN1, GPR107, GPRIN3, GPX6, GRB10, GRIK2, GRIK5, GRM8, GSK3A, GTF3C2, HDGF, HEXIM2, HIC1, HMGA2, HMX2, HNRNPA1, HOXB3, HOXB9, HP, HTT, HYDIN, IFT172, IGF2BP1, IKZF5, IL27, IL34, IMPDH2, INPP4A, INPP4B, IRF6, IRX3, ISL2, IST1, ITGA2, ITGAL, IZUMO1, KANSL1, KANSL1L, KBTBD4, KCNC1, KCTD13, KCTD16, KDM4C, KDR, KHK, KIAA0586, KIF18B, KIF22, KIRREL3, KIT, KLB, KLHDC8B, KLHL20, KLHL27, KLHL29, KLHL5, KPNA4, KRTCAP3, L3MBTL2, LAMB2, LAMB3, LAMTOR3, LANCL1, LARS1, LAT, LEAP2, LEPR, LGR4, LHX2, LIAS, LIG1, LIMCH1, LIN7A, LINGO2, LIPT1, LMAN1L, LMBRD1, LMO1, LMTK3, LMX1A, LPO, LRFN5, LRP4, LRPPRC, LRRC37A, LYG2, MAD1L1, MADD, MAML3, MAMSTR, MANBA, MAPK10, MAPK3, MAPT, MARVELD3, MAST2, MAZ, MED1, MEI1, METAP1, MGAT4A, MGST2, MITF, MKS1, MMRN1, MMS22L, MPDU1, MPHOSPH9, MPV17, MRPL3, MRPL33, MSANTD1, MSH3, MTCH2, MTTP, MVP, MYBPC3, MYD88, MYF5, MYF6, MYL1, MYL10, MYT1L, NAB2, NASP, NCAM1, NCKAP5L, NCOR1, NDUFS3, NEGR1, NEK1, NEK11, NEMP1, NEURL4, NEUROG2, NF1, NFATC2IP, NFKB1, NICN1, NIP7, NMT1, NOB1, NPIPB8, NPTX1, NR1H3, NR6A1, NRBP1, NRG3, NSF, NSMCE2, NTN5, NUCB1, NUCKS1, NUP160, NUP35, NUPR1, OLIG1, OLIG2, OMG, OPCML, OTOF, OTOGL, PACSIN3, PARL, PARP8, PBX1, PCOLCE2, PDAP1, PDE4B, PDPR, PEAK1, PELO, PEX10, PFKFB4, PGAP3, PHC2, PHF5A, PHLPP2, PHOX2B, PIK3R3, PJA2, PKD2, PKHD1, PLCD1, PLCD3, PLCH2, PLEKHH2, PLEKHM1, PLEKHM2, PLS1, PLXDC1, PLXNA4, PMFBP1, PML, PMM1, PNMT, POLR3H, POM121, POU2F2, POU6F2, PPFIA2, PPM1E, PPM1G, PPM1L, PPP1R1B, PPP3CA, PPP4C, PREB, PRELID2, PREPL, PRKN, PRR13, PRR30, PRSS48, PSMB7, PSMC3, PSMD2, PSORS1C1, PTCD1, PTGES3, PTPRQ, QKI, QPRT, QTMAN, RAB27B, RABEP2, RABGAP1L, RAD51C, RAI1, RALGPS1, RANGAP1, RAP1GDS1, RAPSN, RASA2, RASGRF2, RASIP1, RBBP6, RBFOX1, RBKS, RBM27, RBMS1, RBX1, RC3H1, RELN, RFC1, RIC3, RMC1, RNF122, RNF135, RNF19B, RNF6, ROS1, RPA1, RPGRIP1L, RPL19, RPL9, RPS3A, RPS6KA5, RRBP1, RTN1, RUNX1T1, SACK1E, SAMD14, SBK1, SC5D, SCAND3, SCAPER, SEC31B, SELENOW, SEMA4C, SEMA6D, SEPTIN4, SERPINC1, SETD7, SEZ6L2, SGF29, SH2B1, SH3D19, SHBG, SHC4, SIX3, SLC25A28, SLC26A5, SLC26A7, SLC30A3, SLC30A9, SLC35F6, SLC38A11, SLC39A13, SLC39A8, SLC3A1, SLC3A2, SLC45A3, SLC4A1AP, SLC4A8, SLC5A6, SLC60A1, SLC6A9, SLC9B1, SLC9C2, SLF2, SMG6, SMIM14, SMPD3, SMURF1, SNCA, SND1, SNRNP40, SNTB2, SNX17, SORL1, SP7, SPATA31H1, SPATA32, SPECC1L, SPHK2, SPHKAP, SPI1, SPNS1, SPPL2C, SPTSSB, SREBF1, SRSF1, SSH2, ST13, ST3GAL1, ST8SIA3, STAC2, STAG3, STAMBP, STAT6, STH, STK33, STPG2, SULT1A1, SULT1A2, SYT14, TACR3, TANGO6, TAOK1, TAOK2, TAS2R38, TAT, TBC1D10B, TBC1D2B, TBL2, TBX6, TCF23, TCF4, TEF, TEFM, TEKT1, TENM2, TERF2, TET3, TEX14, TF, TFAP2B, TFAP2D, TFDP2, THADA, THSD7A, TIGD2, TLCD3B, TLN2, TLR1, TLR6, TMCC2, TMED6, TMEM131, TMEM156, TMEM161B, TMEM165, TMEM17, TMEM214, TMEM219, TMEM26, TMEM266, TMEM33, TMEM38B, TMEM69, TMEM95, TNFSF12-TNFSF13, TNFSF13, TOB2, TOGARAM2, TOM1L2, TP53, TRAF3IP3, TRIM27, TRIM4, TRIM50, TRIM54, TRIM62, TRIM66, TRMT10A, TRPS1, TRRAP, TSGA10, TSPAN12, TSPAN18, TSPAN5, TSPOAP1, TTC12, TUFM, TULP2, TXNDC9, UBE2D3, UBXN2A, UCHL1, UCN, ULK3, UNC50, UNC5C, UPB1, UQCRC1, USO1, UTP25, UTP4, VPS35L, VPS41, VPS4A, VRK2, VSX1, VWA3B, VWA5B2, WDPCP, WDR19, WDR7, WRAP53, XPNPEP3, XPO6, XRCC6, XRN2, XYLB, YIPF5, YPEL3, YTHDF3, ZAP70, ZBED8L, ZBTB37, ZBTB38, ZBTB9, ZC3H7B, ZEB2, ZFHX3, ZKSCAN5, ZNF19, ZNF362, ZNF48, ZNF513, ZNF574, ZNF655, ZNF688, ZNF771, ZNF789, ZNF821
Column: media-3.xlsx-ST22-Unnamed_9
Caption: confirmed uniformly high concordance between each sample for each phenotype, justifying a meta-analytic approach (**Table S1**)

Genes (28): ADH1B, C4orf17, C4orf54, CIMIP7, CTNND1, DRD2, FNDC4, FTO, GCKR, HIRIP3, IFT172, IHO1, KRTCAP3, LOX, MTCH2, MTTP, PDE4B, PPP4C, RHOA, SEMA6D, SLC39A13, SPATA31H1, TCTA, TMX2, TRMT10A, YPEL3, ZDHHC5, ZNF512
Column: media-3.xlsx-ST23-Supplementary_Table_23_30_Bonferroni_significant_results_P_2_63_x_10-6_of_gene-based_association_analyses_MAGMA_for_AUD_meta-analysis
Caption: confirmed uniformly high concordance between each sample for each phenotype, justifying a meta-analytic approach (**Table S1**)

Genes (27): ADH1B, C4orf17, CIMIP7, CTNND1, DRD2, FNDC4, FTO, GCKR, HIRIP3, IFT172, IHO1, KRTCAP3, LOX, MTCH2, MTTP, PDE4B, PPP4C, RHOA, SEMA6D, SLC39A13, SPATA31H1, TCTA, TMX2, TRMT10A, YPEL3, ZDHHC5, ZNF512
Column: media-3.xlsx-ST23-Unnamed_9
Caption: confirmed uniformly high concordance between each sample for each phenotype, justifying a meta-analytic approach (**Table S1**)

Genes (41): ADH1B, ADH4, ADH5, ADH7, ARID4A, ARIH2, C3orf62, C4orf17, C4orf54, CIMIP7, CLP1, DAPP1, DRD2, ELOVL2, GTF3C2, IFT172, LAMTOR3, MPV17, MTCH2, MTTP, MYBPC3, NFATC1, NICN1, NRBP1, P4HTM, PDE4B, PPM1G, PRKAR2A, PTPMT1, QARS1, QRICH1, RFC1, RHOA, SELENOH, SHISA5, SLC25A20, SLC39A13, SNX17, SPATA31H1, TCTA, YPEL3
Column: media-3.xlsx-ST24-Supplementary_Table_24_43_Bonferroni_significant_results_P_2_66_x_10-6_of_gene_based_association_analyses_H-MAGMA_dlPFC_cortical_neurons_for_AUD_meta-analysis
Caption: confirmed uniformly high concordance between each sample for each phenotype, justifying a meta-analytic approach (**Table S1**)

Genes (39): ADH1B, ADH4, ADH5, ADH7, ARID4A, ARIH2, C3orf62, C4orf17, CIMIP7, CLP1, DAPP1, DRD2, ELOVL2, GTF3C2, IFT172, LAMTOR3, MPV17, MTCH2, MTTP, MYBPC3, NFATC1, NICN1, NRBP1, P4HTM, PDE4B, PPM1G, PRKAR2A, PTPMT1, QRICH1, RFC1, RHOA, SELENOH, SHISA5, SLC25A20, SLC39A13, SNX17, SPATA31H1, TCTA, YPEL3
Column: media-3.xlsx-ST24-Unnamed_9
Caption: confirmed uniformly high concordance between each sample for each phenotype, justifying a meta-analytic approach (**Table S1**)

Genes (51): ADH1A, ADH1B, ADH4, ADH5, ADH6, ADH7, ANKK1, C4orf17, CAD, CELF1, CIMIP7, CKAP5, CLP1, DNAJC6, DRD2, EIF4E, FANCL, INPP4B, IRX3, KHK, LAMB2, LMO1, MADD, METAP1, MTTP, NFATC1, NICN1, NR1H3, NYAP2, PACSIN3, PPP2CB, PRG2, PSMC3, QARS1, QRICH1, RHOA, RPGRIP1L, SC5D, SLC25A20, SLC39A13, SORL1, SPATA31H1, SPI1, TAPBP, TCTA, TLR6, TTC12, USP19, USP4, YPEL3, YTHDF3
Column: media-3.xlsx-ST25-Supplementary_Table_25_52_Bonferroni_significant_results_P_2_67_x_10-6_of_gene_based_association_analyses_H-MAGMA_dopaminergic_midbrain_neurons_for_AUD_meta-analysis
Caption: confirmed uniformly high concordance between each sample for each phenotype, justifying a meta-analytic approach (**Table S1**)

Genes (50): ADH1A, ADH1B, ADH4, ADH5, ADH6, ADH7, ANKK1, C4orf17, CAD, CELF1, CIMIP7, CKAP5, CLP1, DNAJC6, DRD2, EIF4E, FANCL, INPP4B, IRX3, KHK, LAMB2, LMO1, MADD, METAP1, MTTP, NFATC1, NICN1, NR1H3, NYAP2, PACSIN3, PPP2CB, PRG2, PSMC3, QRICH1, RHOA, RPGRIP1L, SC5D, SLC25A20, SLC39A13, SORL1, SPATA31H1, SPI1, TAPBP, TCTA, TLR6, TTC12, USP19, USP4, YPEL3, YTHDF3
Column: media-3.xlsx-ST25-Unnamed_9
Caption: confirmed uniformly high concordance between each sample for each phenotype, justifying a meta-analytic approach (**Table S1**)

Paper: PMC10274973 (part 2 of 2)
